Source: Rummagene, which extracts columns of genes from supplementary tables. Genes are given as human symbols even where the study used another organism, and not in the table's order.

Genes (96): ABO ADAM29 ADCY3 ADCY9 ADSS1 AHRR AKAP9 AMFR ANKRD16 ANXA13 ARRDC3 ASTN2 ATAD5 ATG10 ATXN1 BCL2L11 BRCA2 CCDC88C CCND1 CCNE1 CDCA7 CDH2 CDKAL1 CDYL2 CHEK2 CHST9 CNTNAP1 CREB5 CUX1 DCLRE1B DNAJC1 EBF1 ELL ESR1 ESRRG EXO1 FGFR2 FOXP1 FOXQ1 FTO GAREM1 GIPR GRHL1 HELQ HIVEP3 HNF4G HSPA4 IGFBP5 KANSL1 KLHDC7A L3MBTL3 LGR6 LMX1B LSP1 MAP3K1 MCM8 MDM4 MRTFA MYC NCOA1 NREP NRIP1 NTN4 OTUD7B PAX9 PDE4D PEX14 PHLDA3 PIDD1 PLA2G6 POGLUT3 PRC1 RAB3C RAD51B RALY RANBP9 RIN3 RNF115 SETBP1 SLC4A7 SMAD3 TAB2 TBX3 TERT TET2 TFAP2A TGFBR2 TOX3 TRIM46 TSPAN16 VGLL3 WDR43 XRCC6 ZBTB38 ZC3H11A ZNF365
Column: IJC-145-3321-s001.docx-2-Genes
Caption: Demographics of participants, including clinical characteristics across ethnicity are summarized in Supporting Information Table **S1**  Table S1. Summary of basic information for WES and WGS samples Table S2. Potential regulatory function of the top seven significant SNPs and their tagged SNPs in GNB5 Table S3. Associations of GWAS index SNPs for breast cancer with contributions of selected mutation signatures Table S4. Associations of selected genes for breast cancer with contributions of selected mutation signatures Figure S1. Distribution of the somatic mutation counts across ethnicity and testing methods (WES vs. WGS) Figure S2. Nine mutational signatures found in breast cancer created from both TCGA and Nigeria samples Figure S3. The mean Kullback–Leiber divergence for mutation signatures between COSMIC and ours Figure S4. The proportions explained by each signature for TCGA samples and Nigeria samples Figure S5. Concordance between signature contribution in WGS and WES in the 138 patients Figure S6. Manhattan plot showing genome‐wide p values of SNP's association for four selected signature (with signals) Figure S7. Plots of 10‐based log‐transformed p values in association with contribution of APOBEC signatures Figure S8. Manhattan plot showing genome‐wide p values of gene's association for four selected signature (with signals) Figure S9. Associations between contribution of APOBEC signature and number of rare deleterious variants in selected genes  Click here for additional data file

Genes (67): ABRAXAS1 APC ATM ATR AXIN2 BABAM1 BABAM2 BARD1 BLM BMPR1A BRIP1 CDH1 CDK4 CDKN2A CHEK1 CHEK2 CTNNA1 EME1 EPCAM FANCM FH FLCN GALNT12 GEN1 HOXB13 MET MITF MLH1 MRE11 MSH2 MSH6 NBN NF1 NTHL1 PALB2 PALLD PMS2 POLD1 POLE POT1 PRSS1 PTCH1 RAD50 RAD51B RAD51C RAD52 RAD54B RAD54L RB1 RBBP8 RECQL RET RINT1 RPA1 SDHB SLX4 SMARCA4 SSBP1 SYCP3 TOP3A TOP3B TOPBP1 TP53 UIMC1 VHL XRCC2 XRCC3
Column: IJC-145-3321-s001.docx-3-Gene

Paper: PMC6851589
